Gene lists read by software from the paper's tables and supplementary files (Rummagene). Names were converted to human gene symbols, whatever the organism studied; row order is not kept.

Genes (20): BARD1, BRIP1, CDH18, CREBBP, EMSY, ERBB4, FGF4, GATA3, IDH1, KDM5A, KRAS, MRE11, NBN, PAK5, PIK3CG, PTEN, RAF1, SETD2, STAG2, TRPC5
Column: Table_1.docx-0-AKT1
Caption: 2. Also, this rearrangement was identified with targeted sequencing using a moderately sizable panel (**Supplementary Table S1**)  Click here for additional data file

Genes (20): BCL2L11, CARD11, CDK4, CSMD3, EP300, ESR1, FGFR1, GRIN2A, IDH2, KDM6A, LRP1B, MSH2, NF1, PALB2, PIK3R1, PTPRD, RARA, SMAD4, STK11, U2AF1
Column: Table_1.docx-0-ALK
Caption: 2. Also, this rearrangement was identified with targeted sequencing using a moderately sizable panel (**Supplementary Table S1**)  Click here for additional data file

Genes (20): BCOR, CASP8, CDK6, CTNNB1, EPHA3, FANCA, FGFR2, H3-5, IGF2, KDR, MAP2K1, MSH6, NOTCH1, PARP1, PMS2, PTPRT, RB1, SMARCA4, TBX3, UGT1A1
Column: Table_1.docx-0-APC
Caption: 2. Also, this rearrangement was identified with targeted sequencing using a moderately sizable panel (**Supplementary Table S1**)  Click here for additional data file

Genes (20): BLM, CBL, CDKN1A, CYP2A6, EPHA5, FANCI, FGFR3, HGF, IGF1, IKZF1, MAP3K13, MTOR, NRAS, PDGFRA, POLD1, RAD50, RBM10, SOX2, TERT, VEGFA
Column: Table_1.docx-0-AR
Caption: 2. Also, this rearrangement was identified with targeted sequencing using a moderately sizable panel (**Supplementary Table S1**)  Click here for additional data file

Genes (20): BRAF, CCND1, CDKN1B, DIS3, EPHA7, FAT3, FLT1, H1-2, IGF1R, IL7R, MAX, MUTYH, NRG1, PDGFRB, POLE, RAD51B, RET, SOX9, TGFBR2, VEGFB
Column: Table_1.docx-0-ARID1A
Caption: 2. Also, this rearrangement was identified with targeted sequencing using a moderately sizable panel (**Supplementary Table S1**)  Click here for additional data file

Genes (20): BRCA1, CCNE1, CDKN2A, DNMT3A, EPHB1, FBXW7, FLT3, H3C2, INHBA, KEAP1, MCL1, MYC, NTRK1, PIK3C2G, POM121L12, RAD51C, RNF43, SPOP, TP53, VEGFC
Column: Table_1.docx-0-ATM
Caption: 2. Also, this rearrangement was identified with targeted sequencing using a moderately sizable panel (**Supplementary Table S1**)  Click here for additional data file

Genes (20): BRCA2, CD274, CHEK1, DPYD, ERBB2, FGF19, FLT4, H3C8, JAK1, KIT, MEN1, MYCN, NTRK2, PIK3C3, PPP2R1A, RAD51D, ROS1, SPTA1, TP63, VHL
Column: Table_1.docx-0-ATR
Caption: 2. Also, this rearrangement was identified with targeted sequencing using a moderately sizable panel (**Supplementary Table S1**)  Click here for additional data file

Genes (20): BRINP3, CD74, CHEK2, EGFR, ERBB3, FGF3, GATA2, HRAS, JAK2, KMT2D, MET, NAV3, NTRK3, PIK3CA, PRKDC, RAD54L, RUNX1, SRC, TRIM58, YES1
Column: Table_1.docx-0-B2M
Caption: 2. Also, this rearrangement was identified with targeted sequencing using a moderately sizable panel (**Supplementary Table S1**)  Click here for additional data file

Paper: PMC9096128
